Paper: PMC8589729
Gene lists read by software from the paper's tables and supplementary files (Rummagene). Names were converted to human gene symbols, whatever the organism studied; row order is not kept.

Column: main.nxml--Gene
Caption: well as the likely solved cases, variants of interest were detected in a further **4**  PH-negative (PHN) and DD-negative (DDN) families with variants of interestSingle variantsALPLATP6V0A4BSNDCLCNKBCYP24A1HNF4AKCNJ1SLC12A3SLC22A12SLC26A1SLC3A1SLC34A1SLC34A3SLC7A9SLC9A3R1WNK4
Genes (16): ALPL, ATP6V0A4, BSND, CLCNKB, CYP24A1, HNF4A, KCNJ1, NHERF1, SLC12A3, SLC22A12, SLC26A1, SLC34A1, SLC34A3, SLC3A1, SLC7A9, WNK4
